Gene lists read by software from the paper's tables and supplementary files (Rummagene). Names were converted to human gene symbols, whatever the organism studied; row order is not kept.

Genes (8): DGAT1, FAS, SLC2A4, INSR, POMC, STAT3, SCD, PPP1R12C
Column: pone.0200336.s005.docx-0-Antibody
Caption: treated with diluted blocking serum for 20 min. Slides were incubated with primary antibody (**S1 Table**)  List of primary and secondary antibodies.(DOCX)  Click here for additional data file

Paper: PMC6034891
